Paper: PMC11154293
Gene lists read by software from the paper's tables and supplementary files (Rummagene). Names were converted to human gene symbols, whatever the organism studied; row order is not kept.

Column: foods-13-00289.nxml-Table_2-Unnamed_0; foods-13-00289.nxml-Table_3-Unnamed_0; foods-13-00289.nxml-Table_4-Unnamed_0; foods-13-00289.nxml-Table_6-Unnamed_0; foods-13-00289.nxml-Table_7-Unnamed_0; and 1 more
Genes (8): C4A, C5, C12orf57, C2, C3, C6, C7, C9
